Paper: PMC12167402
Gene lists read by software from the paper's tables and supplementary files (Rummagene). Names were converted to human gene symbols, whatever the organism studied; row order is not kept.

Column: 10815_2025_Article_3497.nxml-Table_1-Gene
Genes (17): PLAT, DHH, OSR1, CSPG4, ACTB, GATA4, BAX, WT1, MMP9, MMP2, LHX1, BCL2, PLAU, GLI1, IHH, FOXF1, PAX3
